Source: Rummagene, which extracts columns of genes from supplementary tables. Genes are given as human symbols even where the study used another organism, and not in the table's order.

Genes (182): ACE2, ADA, ADAMTS13, ADM, AGRP, ALCAM, AMBP, ANGPT1, ANPEP, AXIN1, AXL, BOC, CA5A, CASP3, CCL11, CCL13, CCL15, CCL16, CCL17, CCL19, CCL2, CCL20, CCL23, CCL24, CCL25, CCL28, CCL3, CCL4, CCL7, CCL8, CD163, CD244, CD274, CD4, CD40, CD40LG, CD5, CD6, CD84, CD8A, CD93, CDCP1, CDH5, CEACAM8, CHI3L1, CHIT1, CNTN1, COL1A1, CPA1, CPB1, CSF1, CST5, CSTB, CTRC, CTSL, CTSZ, CX3CL1, CXCL1, CXCL10, CXCL11, CXCL16, CXCL5, CXCL6, CXCL9, DCN, DECR1, DLK1, DNER, EPHB4, FABP2, FABP4, FAS, FGF19, FLT3LG, GDF15, GLO1, GP6, GRN, HAO1, HAVCR1, HGF, HSPG2, ICAM2, IDUA, IFNG, IGFBP1, IGFBP7, IKBKG, IL10, IL10RB, IL12B, IL17D, IL17RA, IL18, IL1R1, IL1R2, IL27, IL4R, IL6, IL6R, IL7, ITGB1BP2, ITGB2, KITLG, KLK6, LIFR, LPL, LTA, LTBR, MARCO, MB, MEPE, MERTK, MMP10, MMP12, MMP2, MMP3, MMP7, MMP9, MPO, NTF3, OSM, PARP1, PCSK9, PDCD1LG2, PECAM1, PGF, PGLYRP1, PIGR, PLAUR, PON3, PRELP, PRSS27, PRSS8, PTX3, RARRES2, REN, RETN, S100A12, SCGB3A2, SELE, SELP, SELPLG, SERPINA12, SIRT2, SOD2, SORT1, SPON2, SPP1, SRC, STAMBP, STK4, SULT1A1, TEK, TF, TFPI, TGFA, TGM2, THBS2, THPO, TIMP4, TNF, TNFRSF10A, TNFRSF10B, TNFRSF10C, TNFRSF11A, TNFRSF11B, TNFRSF13B, TNFRSF14, TNFRSF1A, TNFRSF1B, TNFRSF9, TNFSF10, TNFSF11, TNFSF12, TNFSF13B, TNFSF14, TREML2, TRRAP, VEGFD, VSIG2, XCL1
Column: 12916_2024_3636_MOESM2_ESM.xlsx-Table_S1-Unnamed_1

Genes (37): ADM, BOC, CCL7, CD163, CD4, CD93, CDCP1, CHI3L1, CX3CL1, CXCL9, DCN, EPHB4, FABP4, GDF15, HAVCR1, IGFBP7, IL10RB, IL4R, KITLG, LIFR, LTBR, MERTK, MMP10, MMP12, MMP2, PGF, PLAUR, REN, SPP1, TNF, TNFRSF10A, TNFRSF10B, TNFRSF11A, TNFRSF1A, TNFRSF1B, TNFRSF9, VSIG2
Column: 12916_2024_3636_MOESM2_ESM.xlsx-Table_S2-Unnamed_1

Genes (50): ACE2, ADM, AGRP, CCL23, CCL3, CCL7, CD274, CDCP1, CEACAM8, CHI3L1, CSF1, CSTB, CTSL, CXCL9, EPHB4, FABP4, GDF15, HAVCR1, HGF, HSPG2, IGFBP7, IL10RB, IL27, IL4R, IL6, LTBR, MMP12, MMP7, PGF, PIGR, PLAUR, PRSS8, PTX3, RARRES2, S100A12, SPON2, SPP1, TGFA, THBS2, TIMP4, TNFRSF10A, TNFRSF10B, TNFRSF11A, TNFRSF11B, TNFRSF14, TNFRSF1A, TNFRSF1B, TNFRSF9, TNFSF13B, VSIG2
Column: 12916_2024_3636_MOESM2_ESM.xlsx-Table_S2-Unnamed_16; 12916_2024_3636_MOESM2_ESM.xlsx-Table_S4-Unnamed_1; 12916_2024_3636_MOESM2_ESM.xlsx-Table_S7-Unnamed_1; 12916_2024_3636_MOESM2_ESM.xlsx-Table_S9-Unnamed_1

Genes (27): ADM, CD4, CD93, CDCP1, CHI3L1, CX3CL1, CXCL9, EPHB4, FABP4, GDF15, HAVCR1, IGFBP7, IL10RB, IL4R, LIFR, LTBR, MERTK, MMP12, PGF, PLAUR, SPP1, TNFRSF10A, TNFRSF10B, TNFRSF11A, TNFRSF1A, TNFRSF1B, TNFRSF9
Column: 12916_2024_3636_MOESM2_ESM.xlsx-Table_S3-Unnamed_1; 12916_2024_3636_MOESM2_ESM.xlsx-Table_S6-Unnamed_1; 12916_2024_3636_MOESM2_ESM.xlsx-Table_S8-Unnamed_1

Genes (54): ACE2, ADM, AGRP, CCL23, CCL3, CCL7, CD274, CD4, CD93, CDCP1, CEACAM8, CHI3L1, CSTB, CTSL, CX3CL1, CXCL9, EPHB4, FABP4, GDF15, HAVCR1, HGF, HSPG2, IGFBP7, IL10RB, IL27, IL4R, IL6, LIFR, LTBR, MERTK, MMP12, MMP7, PGF, PIGR, PLAUR, PRSS8, PTX3, RARRES2, S100A12, SPON2, SPP1, TGFA, THBS2, TIMP4, TNFRSF10A, TNFRSF10B, TNFRSF11A, TNFRSF11B, TNFRSF14, TNFRSF1A, TNFRSF1B, TNFRSF9, TNFSF13B, VSIG2
Column: 12916_2024_3636_MOESM2_ESM.xlsx-Table_S5-Unnamed_1

Genes (38): ACE2, AGRP, CCL23, CCL3, CD4, CD93, CEACAM8, CHI3L1, CSF1, CSTB, CTSL, CX3CL1, CXCL9, EPHB4, FABP4, GDF15, HAVCR1, HGF, IGFBP7, IL27, IL4R, IL6, MERTK, MMP12, MMP7, PIGR, PRSS8, PTX3, RARRES2, SPON2, TGFA, THBS2, TIMP4, TNFRSF10A, TNFRSF10B, TNFRSF11A, TNFSF13B, VSIG2
Column: 12916_2024_3636_MOESM2_ESM.xlsx-Table_S13-Unnamed_1

Paper: PMC11438072
